Paper: PMC5000870
Source: Rummagene, which extracts columns of genes from supplementary tables. Genes are given as human symbols even where the study used another organism, and not in the table's order.

Column: iplt-27-519.nxml--Gene
Caption: date, there are 31 genes suspected to cause 27 separate forms of inherited thrombocytopenia (**Table I**)  Genetic causes of inherited thrombocytopenia, the encoded protein and their associated diseases. Grouped into their suggested role within megakaryopoiesis, platelet production or clearance/otherANKRD26ETV6FLI1FYBGATA1GFI1BHOXA11MPLNBEAL2RBM8ARUNX1THPOACTN1CYCSGP1BAGP1BBGP9ITGA2BITGB3MKL1MYH9PRKACGTUBB1WASABCG5ABCG8ADAMTS13GNESLFN14STIM1vWF
Genes (27): ACTN1 ITGB3 WAS ETV6 CYCS ITGA2B TUBB1 FYB1 GP9 ABCG8 RUNX1 ABCG5 HOXA11 NBEAL2 THPO GP1BA PRKACG MRTFA GP1BB MYH9 SLFN14 GATA1 FLI1 MPL ANKRD26 RBM8A GFI1B
